Source: Rummagene, which extracts columns of genes from supplementary tables. Genes are given as human symbols even where the study used another organism, and not in the table's order.

Genes (13): ADM, ANGPT2, APLN, CD44, CXCR4, EPHB2, ESM1, FLT4, JAG1, NRP1, SEMA3G, SOX17, VEGFA
Column: jci-136-203310-s143.xlsx-Supplemental_Fig_10F-Unnamed_2

Paper: PMC13626820
